Paper: PMC12677785
Source: Rummagene, which extracts columns of genes from supplementary tables. Genes are given as human symbols even where the study used another organism, and not in the table's order.

Column: ppat.1013728.s012.xlsx-F4A-well
Genes (26): ACKR2, H1-0, BAG6, C6orf47, HSPB8, HMX1, PRB3, RLN2, F10, ARHGEF15, CLIC1, F12, ELSPBP1, F8, F5, C7, ATP5PF, MAB21L3, C5, F7, F11, F9, ENPP3, WHR1, USE1, GPANK1
